Paper: PMC9101871
Source: Rummagene, which extracts columns of genes from supplementary tables. Genes are given as human symbols even where the study used another organism, and not in the table's order.

Column: ijms-23-04762.nxml--Proteins
Caption: specifically in the PL muscle (Table 2) against 14 proteins in the SOL muscle (**Table 3**)  Proteins regulated by UND specifically in the SOL muscle from old ratsSymbolL2HGDHAKAP1ENPP3NOMO1UGDHCYP4B1CHMP3RRAS2MXRA7PDLIM4TTF1TNNT2PFKFB1PGAM2CKMCDC37MRPS36STAT3ACADSGNPDA1PHKG1DDX5HNRNPH2STBD1FASNELAVL1
Genes (26): ACADS AKAP1 CDC37 CHMP3 CKM CYP4B1 DDX5 ELAVL1 ENPP3 FASN GNPDA1 HNRNPH2 KGD4 L2HGDH MXRA7 NOMO1 PDLIM4 PFKFB1 PGAM2 PHKG1 RRAS2 STAT3 STBD1 TNNT2 TTF1 UGDH
